Paper: PMC5993605
Gene lists read by software from the paper's tables and supplementary files (Rummagene). Names were converted to human gene symbols, whatever the organism studied; row order is not kept.

Column: v1.xml-Table_2-Feature
Genes (5): KRT14, KRT19, KRT72, RUNX1, TP63
